Source: Rummagene, which extracts columns of genes from supplementary tables. Genes are given as human symbols even where the study used another organism, and not in the table's order.

Genes (7): AKT1 METTL1 PIK3C2A PIK3CA PIK3CB PIK3R1 RPTOR
Column: 41467_2022_29125_MOESM3_ESM.xlsx-Figure_3-Unnamed_57

Genes (1816): AARS1 AARS2 AARSD1 ABCA2 ABCB5 ABCC9 ABCD1 ABCF3 ABHD4 ABTB1 ABTB2 ACADS ACADVL ACCS ACD ACE ACOT1 ACOT11 ACOX3 ACSF2 ACSF3 ACTL10 ACTN4 ACY1 ADAM8 ADAMTS6 ADAMTSL4 ADAT3 ADCY6 ADD2 ADGRB2 ADORA1 ADPRS ADRA1B ADRM1 AGAP2 AGAP3 AGBL5 AGER AGRN AHNAK2 AIFM3 AIP AJM1 AKAP12 AKR1C3 AKR7A2 AKT1S1 AKT2 AKT3 ALCAM ALDH16A1 ALDH3A1 ALDH3B1 ALDH3B2 ALG1L2 ALKBH6 ALKBH8 ALMS1 ALOX12 ALOX5 ALPG ALS2CL ALYREF AMDHD2 AMH AMIGO3 AMPD2 ANAPC2 ANGPTL4 ANK1 ANKRD11 ANKRD2 ANKRD23 ANKRD37 ANKRD39 ANKRD52 ANKRD61 ANKRD63 ANKRD9 ANO7 ANO9 ANTKMT AOPEP AP1B1 AP1M2 AP2A1 AP2A2 AP5Z1 APC APC2 APEH APLP1 APOBEC3D APOBR APOC1 APOC4 APOF ARAP1 ARAP2 ARFGAP1 ARFGAP2 ARFRP1 ARHGAP27 ARHGAP39 ARHGAP4 ARHGAP45 ARHGDIA ARHGEF1 ARHGEF10L ARHGEF16 ARHGEF18 ARHGEF2 ARHGEF25 ARHGEF40 ARHGEF5 ARID4A ARL2 ARMC5 ARMC6 ARPC4-TTLL3 ARPIN-AP3S2 ARRB1 ARRDC1 ARVCF AS3MT ASAP3 ASB1 ASB16 ASPNAT ASPSCR1 ASRGL1 ASS1 ATAD2 ATAD3A ATAD3B ATAD5 ATG2A ATM ATP13A1 ATP5F1D ATP6AP1 ATP6V0E2 ATP6V1B1 ATP6V1G2 ATP7A ATP8B3 AZGP1 AZIN2 B3GNT6 B4GALNT3 B4GALT2 B9D2 BAD BAG6 BAHD1 BAIAP2 BATF BBC3 BCAM BCAT2 BCKDHA BCL7C BCORL1 BCR BEAN1 BEGAIN BGN BICRA BIN3 BIRC6 BLOC1S1 BOC BOP1 BPIFB1 BRAT1 BRF1 BRIP1 BRSK1 BRWD3 BSG BTAF1 BTBD2 BUB1B-PAK6 C11orf52 C11orf65 C11orf68 C15orf62 C17orf107 C19orf47 C1QL4 C1orf159 C2 C2CD4A C3 C4orf36 C6orf132 C6orf52 CA1 CA11 CA14 CA3 CABIN1 CACNB1 CACNB3 CACTIN CAD CALHM3 CALML5 CAMK2B CAMSAP3 CAPN1 CAPN10 CAPN15 CAPNS1 CAPS CARD10 CARD9 CARMIL2 CARNS1 CASKIN2 CASP8AP2 CASTOR1 CASZ1 CATSPERQ CAVIN1 CBLC CBLN3 CBS CBX2 CBX6 CBX7 CBX8 CC2D1A CC2D1B CCAR2 CCDC102A CCDC112 CCDC116 CCDC124 CCDC134 CCDC142 CCDC167 CCDC169-SOHLH2 CCDC188 CCDC22 CCDC24 CCDC28B CCDC51 CCDC57 CCDC66 CCDC69 CCDC8 CCDC85B CCDC86 CCDC97 CCDC9B CCL17 CCL2 CCL22 CCM2 CCNF CCNP CCP110 CCR6 CCS CD27 CD2BP2 CD3G CD72 CDC20 CDC42BPG CDH26 CDH3 CDIP1 CDK10 CDK20 CDK5R2 CDT1 CEACAM7 CELF2 CELF5 CEMP1 CENPB CENPF CENPT CEP131 CEP152 CEP170B CEP250 CERCAM CFAP119 CFAP157 CFAP410 CFD CHAC1 CHADL CHAF1A CHCHD5 CHD1 CHDH CHIC1 CHLSN CHMP1A CHMP6 CHPF CHRM4 CHST12 CHTF18 CIAO3 CIC CILP2 CIMAP1B CIMIP2A CIMIP2C CKB CLBA1 CLCN7 CLDN5 CLEC11A CLEC4A CLIC2 CLIP1 CLIP2 CLIP3 CLPB CLPTM1 CLSTN3 CLUH CMTM1 CNIH3 CNN1 CNN2 CNNM4 CNOT12 CNP CNPPD1 CNPY4 CNTF CNTROB COASY COL18A1 COL6A1 COMTD1 COQ8B CORO1B CORO7 COX8C COXFA4L2 COXFA4L3 CPLANE2 CPLX1 CPNE7 CPSF1 CRACR2B CRIP1 CRLF2 CRTC1 CRY2 CRYAB CRYBG2 CRYL1 CSAD CSAG1 CSF1 CSK CSRP1 CSRP2 CT45A3 CTAG1B CTAGE4 CTRB1 CTRB2 CTSD CTSF CTU2 CUEDC2 CUL5 CUL7 CUL9 CWF19L2 CXorf49 CXorf49B CYP27B1 CYP27C1 CYP2S1 CYP2W1 CYP4F8 CYS1 CYSRT1 CYTH2 DAB2IP DALRD3 DAPK3 DBN1 DBNDD1 DBNL DBP DCAF15 DCST1 DCTN1 DCUN1D4 DDRGK1 DDX28 DDX49 DDX51 DDX54 DEGS2 DENND1C DENND2B DENND3 DENND4B DEPP1 DGCR2 DGKB DGKQ DHDH DHRS1 DHRS13 DHRS2 DHX30 DHX37 DHX58 DIAPH3 DMBX1 DMPK DNAAF19 DNAJC25-GNG10 DNAJC30 DNASE1L2 DNASE2B DNLZ DNM1 DNM2 DNTTIP2 DOCK6 DOHH DOK4 DOK7 DOT1L DPF1 DPF2 DPF3 DPM3 DPP3 DPP7 DRG2 DTX2 DUS3L DUSP9 DUX4 DYRK1B E2F1 E2F2 EBF4 EBI3 ECHDC2 ECI1 ECT2 EDC3 EDC4 EEF1A2 EEF1D EEF1G EEF2 EEFSEC EFHD2 EFNA2 EFNB3 EGFL7 EGR4 EHBP1L1 EHD1 EHD3 EHMT2 EIF2B4 EIF3G EIF4EBP3 EIF4G1 EIF5AL1 EIF6 ELF3 ELL ELMO3 ELMOD3 ELP6 EMC9 EME2 EMID1 EML2 ENGASE ENHO ENKD1 ENTPD8 EPCIP EPHA1 EPHA2 EPHB3 EPHB6 EPHX3 EPHX4 EPN1 EPN3 EPOP EPPK1 EPS8L1 EPS8L2 ERBB2 ERCC2 ERFE ERLN ESCO2 ESPL1 ESPN ETFB ETFBKMT ETV2 ETV4 EVA1C EVC EVI5L EVPL EVPLL EXD3 EXOC3L1 EXOC3L2 EXOC7 EXOSC4 F12 F2RL2 FAAP100 FAAP20 FABP1 FABP6 FADS3 FAH FAM131C FAM161A FAM167B FAM171A2 FAM174C FAM193B FAM222A FAM229A FAM47E-STBD1 FAM53A FAM78A FAM89B FAR2 FARSA FASN FBF1 FBLIM1 FBLN1 FBRS FBXL15 FBXL18 FBXL19 FBXL8 FBXO2 FBXO24 FBXO40 FBXO41 FBXO6 FBXW10 FBXW4 FCER1G FCHO1 FCHSD1 FCSK FDXR FGD1 FGF11 FGF8 FGFR4 FHIP2B FHOD1 FIZ1 FKBP1B FLII FLNA FNDC10 FNTB FOSB FOSL2 FOXA2 FOXD4L1 FOXN1 FOXO4 FOXO6 FPGS FRS3 FRYL FSBP FSCN1 FSD1 FSTL3 FXR2 FZD2 G6PD GAA GADD45G GAGE5 GAGE6 GAK GAL3ST4 GALE GALK1 GALNT14 GALR3 GALT GAMT GAPDHS GARIN5A GCDH GCN1 GCOM1 GDF15 GDPD5 GDPGP1 GET1-SH3BGR GFER GFRAL GFUS GGA1 GGN GHDC GHRL GIGYF1 GLI4 GLIS2 GMEB2 GMIP GMPPA GMPPB GMPR GNA11 GNAZ GNL1 GNMT GNRH2 GOLGA6L10 GOLGA6L6 GOLGA7B GOLIM4 GORAB GP1BB GPATCH3 GPC1 GPR108 GPR132 GPR157 GPR35 GPR37L1 GPRIN1 GPS1 GRAMD1A GRB7 GRK4 GRK6 GRN GRWD1 GSDMB GSDMD GTF2IRD1 GTF3C1 GTF3C5 GTPBP1 GTPBP6 GUK1 GYS1 H1-10 H2AB1 H2AC20 H2AC25 H2AC8 H2AX H2BC11 H2BC18 H3C1 H3C14 H3C15 H3C4 H4C12 H4C9 HAGH HAGHL HAP1 HAUS5 HCFC1 HCN2 HDAC10 HDAC5 HDGFL2 HDHD5 HECTD1 HECTD3 HELZ2 HES6 HES7 HEXD HGH1 HGS HID1 HIP1R HIPK4 HIVEP2 HLA-DMA HLA-DMB HLA-DOB HLA-DRA HLA-F HLX HMBS HMGCL HMGXB3 HNMT HOOK2 HOXA11 HOXB2 HOXB5 HOXC11 HOXD11 HPS6 HR HRK HS1BP3 HSD17B1 HSD17B10 HSD3B7 HSPA1B HSPB9 HSPBP1 HSPG2 HTRA3 ICAM1 ICAM5 ICOSLG IDH3G IER3 IER5L IFI27L1 IFI27L2 IFITM3 IFNB1 IFT140 IFT80 IGFBP2 IGFL1 IGFL2 IGHMBP2 IGSF8 IGSF9 IKBKG IL17RC IL32 IL37 IMPDH2 INAFM1 INAVA INCA1 INCENP INF2 INHA INHBB INKA1 INKA2 INO80E INPP5J INPP5K INPPL1 INSL3 INSYN1 INTS1 INTS11 INTS2 IPO13 IQCC IRF2BP1 IRGM IRX4 ISG15 ISYNA1 ITGA3 ITGB4 ITPKC IZUMO4 JAG2 JMJD1C JMJD4 JMJD7-PLA2G4B JOSD2 JUP KAT2A KAT5 KAZALD1 KCNC3 KCNC4 KCNE4 KCNH3 KCNJ18 KCNJ4 KCNK5 KCNK7 KCNMA1 KDM4B KDM5C KDM6B KHK KIF15 KIF18A KIF1C KIF21A KIF22 KIF26A KIF7 KIFC3 KLC3 KLF16 KLF2 KLHDC7B KLHL17 KLHL22 KLHL26 KLK8 KLRC4-KLRK1 KMT2A KMT2B KMT2D KMT5C KNTC1 KPTN KRABD2 KRI1 KRT16 KRT17 KRT18 KRT19 KRT32 KRT4 KRT7 KRT8 KRT81 KRT83 KRTAP2-3 KRTAP3-1 KSR1 LAGE3 LAMA5 LAMB2 LAMB3 LCE1D LCN12 LCORL LDB1 LECT2 LEMD2 LETM1 LGALS1 LGALS3BP LGALS7 LGALS7B LGALS9 LHPP LIG1 LIG4 LIME1 LIMK1 LIMK2 LIMS3 LINC02210-CRHR1 LKAAEAR1 LLGL2 LMAN2 LMBR1L LMCD1 LMF1 LMNA LMNB2 LMNTD2 LMO1 LOC102724594 LOC730098 LONP1 LOXL1 LPP LRP1 LRP3 LRRC26 LRRC37A2 LRRC45 LRRC47 LRRC73 LRRC8E LRSAM1 LRWD1 LSMEM1 LSR LSS LTB4R2 LTBP3 LY6K LYPD1 LYPD2 LYRM9 LZTR1 LZTS2 LZTS3 MACF1 MACROD1 MAD1L1 MAD2L2 MAG MAGEA2 MAGIX MAN2B1 MAN2C1 MAP1LC3A MAP1LC3B2 MAP1S MAP2K7 MAP3K10 MAP3K11 MAP3K12 MAP7D1 MAPK11 MAPK3 MAPK8IP1 MAPK8IP2 MAPK8IP3 MAPKBP1 MAST3 MATCAP1 MATK MAZ MBD3 MBLAC1 MC1R MCM2 MCM5 MCM7 MCMDC2 MCRIP1 MCRS1 MDGA1 MDH2 MED12 MED15 MED22 MED25 MEGF6 MEGF8 MEIOC MEIS3 MELTF MEN1 METRN METTL21C MFNG MFSD12 MFSD2A MGA MIB1 MIB2 MICAL1 MICAL3 MICALL1 MICALL2 MIER2 MINDY1 MINK1 MISP MKI67 MLLT6 MMP11 MMP14 MMP17 MNMIP1 MNS1 MOGS MORN1 MPHOSPH9 MPP2 MRI1 MRM1 MRNIP MROH1 MROH6 MRPL2 MRPL23 MRPL28 MRPL38 MRPL52 MRPL54 MRPS26 MRTFA MSLN MST1R MTCL2 MTHFR MTSS2 MTX1 MUC20 MVB12A MVB12B MVD MVP MXD3 MXD4 MXRA8 MYBBP1A MYBL1 MYCL MYG1 MYH14 MYL11 MYO18A MYO1C MYO1F MYO9B N4BP3 NAA38 NAB2 NADSYN1 NAGLU NAGPA NAPA NATD1 NBEAL2 NBL1 NBPF14 NCAPH2 NCDN NCKAP5L NCKIPSD NCLN NCOR2 NDOR1 NDUFA11 NDUFA3 NDUFS7 NDUFS8 NECTIN1 NEDD8-MDP1 NEIL1 NEU4 NEURL4 NFASC NFATC4 NFE2 NFKBID NFKBIE NFKBIL1 NGF NGFR NHERF2 NIBAN2 NICOL1 NINL NKAIN1 NKPD1 NKX2-8 NKX3-2 NLRC4 NME1-NME2 NMUR1 NOC2L NOC4L NOL6 NOL8 NOP53 NOS1AP NOSIP NOTUM NOVA1 NOVA2 NOXA1 NPB NPBWR1 NPEPL1 NPHP4 NPIPA7 NPIPB4 NPLOC4 NPPA NPPC NPR1 NR1D1 NR1H2 NR1H3 NRGN NRIP2 NRSN2 NSMF NTHL1 NTN3 NUDCD3 NUDT14 NUDT16 NUDT8 NUMA1 NUPR1 NYNRIN OAZ3 OBSL1 OCEL1 ODAPH OGDH OGG1 OOEP OPA3 OPLAH OR2A42 OR2A7 OSBPL5 OSGIN1 OTUB1 OTX1 OVOL1 P2RX5 P2RY6 PADI1 PADI2 PADI3 PAK4 PANO1 PAOX PARP10 PATZ1 PBX4 PBXIP1 PC PCBP3 PCBP4 PCDH1 PCDHA9 PCDHGA10 PCDHGA9 PCK2 PCM1 PCYT2 PDE4A PDLIM4 PDXP PDZD4 PDZD7 PELI3 PELP1 PEX11G PEX14 PEX16 PFAS PFKFB4 PFKL PFKP PGAM2 PGBDF PGGHG PHETA1 PHF3 PHGDH PHKG1 PHLDB1 PHOSPHO2-KLHL23 PHRF1 PHYHIP PIAS4 PICK1 PIDD1 PIEZO1 PIGQ PIK3C2A PIK3CD PIK3IP1 PIM3 PIP5K1C PIP5KL1 PKD1L2 PKM PKP3 PLA2G6 PLAAT2 PLCB3 PLCE1 PLCG1 PLEC PLEKHA6 PLEKHF1 PLEKHG3 PLEKHH3 PLEKHJ1 PLEKHM1 PLEKHN1 PLIN3 PLIN4 PLOD1 PLOD3 PLXNA3 PLXNB1 PLXNB2 PLXND1 PMF1-BGLAP PML PMPCA PNISR PNKP PNMT PNN PNPLA2 PNPLA6 POLD1 POLDIP3 POLE POLR2A POLR2E POLR2I POLRMT POR POU2AF1 POU2F2 PPAN-P2RY11 PPL PPP1R13L PPP1R14B PPP1R16A PPP1R26 PPP1R27 PPP1R36 PPP1R9B PPP2R1A PQBP1 PRAG1 PRAP1 PRDM11 PRDX2 PRICKLE3 PRKCSH PRKD2 PRMT2IP PROB1 PRPF40B PRPF6 PRR12 PRR23A PRR36 PRR5 PRRC2A PRRC2B PRRT2 PRRT3 PRRX2 PRSS27 PRSS36 PRSS8 PRX PRXL2B PSAP PSD4 PSG9 PSMB8 PSMB9 PSMC4 PSTK PTAR1 PTCD1 PTCH2 PTGES2 PTGES3L PTGIS PTK6 PTOV1 PTPN23 PTPRCAP PTPRU PTRH1 PUF60 PUSL1 PWP2 PYDC2 PYGB PYROXD2 QSOX1 QTRT1 R3HCC1 RAB11FIP2 RAB11FIP3 RAB11FIP4 RAB11FIP5 RAB17 RAB19 RAB1B RAB26 RAB33A RAB34 RAB3IL1 RAB40A RAB43 RAET1G RAMP2 RANBP2 RANGAP1 RAPGEF3 RARRES2 RASGEF1C RASSF7 RAVER1 RBBP8NL RBM10 RBM14 RBM14-RBM4 RBM42 RBP7 RBPMS2 RCOR2 REC8 RECQL RECQL4 REM2 REV3L REX1BD REXO1 RFLNB RFX1 RFX2 RFXANK RGMA RGPD2 RGPD5 RGPD8 RGS3 RGS9BP RHBDD3 RHCE RHOBTB2 RHOT2 RILP RIMBP3B RIMS3 RIMS4 RIN1 RIPK4 RIPPLY2 RNF103-CHMP3 RNF151 RNF187 RNF208 RNF212B RNF215 RNF31 RNF40 RNH1 RNPEPL1 RPH3AL RPL13 RPL13A RPL18A RPL28 RPL36 RPL8 RPP25L RPS10 RPS10-NUDT3 RPS11 RPS19 RPS19BP1 RPS29 RPS3 RPS5 RPS6KA1 RPS9 RPTOR RPUSD1 RPUSD3 RRP1 RRP12 RRP7A RSPH14 RSPH3 RTBDN RTEL1 RTKN RTN2 RUNDC3A RUSC2 RUVBL2 RXRA S100A1 S100A4 S100A5 S100A9 SAA1 SACK1E SACK1F SACK1G SACK1H SAMD1 SAMD11 SAPCD1 SARM1 SART1 SAXO5 SBK1 SBNO2 SCAF1 SCAMP5 SCAND1 SCAP SCARF2 SCO2 SCRIB SCRN2 SCYL1 SEC14L2 SEC31B SECTM1 SELENOO SELENOW SEMA6B SEMA6C SEMA7A SEZ6L2 SF1 SF3A2 SFN SFTPB SFTPD SGF29 SGSH SGTA SH3BP1 SH3BP5L SH3GLB2 SH3TC1 SHARPIN SHKBP1 SHMT2 SHPK SHROOM1 SIGIRR SIN3B SIPA1 SIPA1L3 SIRPG SIRT6 SIRT7 SIX5 SKIC2 SKIC3 SLC12A4 SLC12A5 SLC12A9 SLC16A4 SLC16A8 SLC18A2 SLC22A17 SLC22A31 SLC25A29 SLC25A34 SLC25A45 SLC26A1 SLC27A3 SLC27A5 SLC28A2 SLC29A4 SLC34A1 SLC34A3 SLC35E4 SLC37A2 SLC38A12 SLC44A4 SLC46A1 SLC4A11 SLC4A2 SLC4A7 SLC52A3 SLC5A10 SLC6A17 SLC9A4 SLF2 SLTM SLX9 SMARCA4 SMC3 SMC5 SMCHD1 SMG6 SMOX SMPD3 SMTN SNAPC4 SNCB SND1 SNORC SNRNP70 SNRPB SNX20 SNX8 SOCS3 SOWAHD SOX12 SOX18 SP5 SPACDR SPAG8 SPATA2L SPATA7 SPDYE2B SPEG SPG7 SPHK1 SPINK13 SPINK7 SPOUT1 SPPL2B SPRN SPRR2D SPTBN2 SQSTM1 SRC SRCAP SREBF1 SRRM3 SSH3 SSR4 SSTR5 ST20-MTHFS ST3GAL2 ST3GAL6 ST6GALNAC6 STAG1 STAP2 STARD10 STIMATE-MUSTN1 STK11 STK11IP STRN4 STXBP2 SUFU SUGP1 SULT1A1 SULT1A2 SULT1A4 SULT2B1 SUPT5H SUSD2 SYCE1L SYCE2 SYMPK SYNE2 SYTL1 SZT2 TAB1 TAF6L TAGLN2 TAOK2 TAP2 TAS1R3 TASOR2 TBC1D10A TBC1D13 TBC1D17 TBC1D3 TBC1D3G TBCD TBL3 TBX2 TBX6 TBXAS1 TCEA3 TCF25 TEAD2 TEAD3 TECPR1 TEDC1 TEDC2 TEF TELO2 TENT5B TERT TESC TESK1 TEX12 TEX19 TEX22 TEX29 TEX38 TFEB TFR2 TGFB1 TGFB2 TGFBR3L THAP3 THAP9 THBS4 THEM5 THOC2 THOP1 THTPA TJP3 TK1 TKT TLCD2 TLCD3B TLE2 TLN1 TLR6 TLR9 TM6SF1 TMC4 TMCC2 TMED6 TMEM102 TMEM125 TMEM130 TMEM160 TMEM161A TMEM190 TMEM198 TMEM201 TMEM217 TMEM229B TMEM238 TMEM250 TMEM278 TMEM86B TMEM91 TMEM98 TMOD4 TMPRSS3 TNF TNFRSF6B TNIP2 TNK1 TNK2 TNNC1 TNNT3 TNRC18 TOLLIP TOM1 TOM1L2 TOMM40L TONSL TOP2B TOP6BL TPGS1 TRABD2A TRADD TRAF2 TRAPPC2L TRAPPC9 TREX2 TRIM11 TRIM23 TRIM28 TRIM29 TRIM39-RPP21 TRIM47 TRIM56 TRIM58 TRMT2A TRMT61A TRPV6 TSC2 TSNARE1 TSPAN10 TSPAN17 TSPAN8 TSSK3 TSSK6 TTC21A TTC22 TTC38 TTC7A TTK TTLL11 TTLL12 TUBA3C TUBA3D TUBB3 TUBB4B TUBG1 TUFM TWF2 TWIST1 TYK2 TYSND1 U2AF2 UACA UAP1L1 UBA1 UBA7 UBALD1 UBD UBE2M UBE2O UBL7 UBR1 UBR3 UBXN11 UBXN6 UCP2 UFSP1 ULK3 UNC13D UNC45A UNC93B1 UPF1 UQCRC1 URGCP-MRPS24 USP11 USP19 USP20 USP35 USP36 USP5 VAMP5 VARS1 VARS2 VAX2 VENTX VGF VILL VMO1 VPS13C VPS16 VPS18 VPS9D1 VSIG10L VSIR VSTM1 VWA1 VWA7 VWCE WASHC1 WDHD1 WDR18 WDR24 WDR25 WDR38 WDR46 WDR6 WDR74 WDR81 WFDC2 WFIKKN1 WFS1 WHRN WNK2 WNT3 WNT4 XAB2 XKRX XYLT2 YDJC YIF1A ZBTB17 ZBTB38 ZBTB42 ZBTB7B ZBTB7C ZC2HC1C ZC3H3 ZFP69B ZFPL1 ZFPM1 ZFYVE19 ZG16B ZGPAT ZKSCAN7 ZMAT5 ZNF282 ZNF316 ZNF324B ZNF335 ZNF33B ZNF341 ZNF385A ZNF408 ZNF41 ZNF414 ZNF429 ZNF443 ZNF469 ZNF48 ZNF483 ZNF500 ZNF512B ZNF517 ZNF530 ZNF576 ZNF579 ZNF638 ZNF646 ZNF668 ZNF674 ZNF675 ZNF687 ZNF688 ZNF721 ZNF76 ZNF761 ZNF764 ZNF765 ZNF768 ZNF775 ZNF777 ZNF783 ZNF787 ZNF816-ZNF321P ZNF83 ZNF837 ZNF862 ZNF865 ZNHIT2 ZSWIM3 ZSWIM8
Column: 41467_2022_29125_MOESM3_ESM.xlsx-Supplementary_Fig_7-Unnamed_9

Genes (1945): AAGAB AAR2 AASDHPPT ABCD4 ABCF2-H2BK1 ABHD14A ABHD17C ABI1 ABITRAM ABRACL ABT1 ACADM ACAT1 ACP1 ACSL3 ACTG1 ACTL6A ACTR1B ACTR2 ACVR1B ACYP1 ADA ADAM17 ADAM9 ADAMTSL5 ADCY3 ADGRF4 ADI1 ADIPOR1 ADO ADORA2B ADPGK ADPRM ADSS1 ADSS2 AFG3L2 AGFG1 AGPAT1 AGPAT2 AGTRAP AHNAK AHR AIG1 AIRIM AJUBA AK4 AK6 AKAP1 AKAP10 AKIRIN1 AKIRIN2 AKT1 ALDH1A3 ALDH9A1 ALG14 ALG2 ALG3 ALG5 ALKBH1 ALKBH4 AMD1 AMFR AMOTL2 AMZ2 ANAPC13 ANAPC5 ANKH ANKRD10 ANKRD13A ANKRD13C ANKRD27 ANO1 ANXA3 ANXA5 ANXA7 AOPEP AP1S1 AP3S1 APEX1 APH1A APRT ARAF ARF1 ARF4 ARF5 ARF6 ARFGEF1 ARGLU1 ARHGAP17 ARHGAP21 ARHGAP29 ARL1 ARL2BP ARL4D ARL6IP1 ARL6IP4 ARL6IP5 ARL8A ARLN ARMC10 ARPC1B ARPC5 ARTN ARV1 ASAH1 ASAP2 ASF1B ASH2L ASNSD1 ASPH ATAT1 ATF1 ATG3 ATG4D ATG5 ATP23 ATP5F1E ATP5PB ATP6V0B ATP6V0C ATP6V0E1 ATP6V1F ATP6V1G1 ATPAF1 ATRAID AUH AZI2 AZIN1 B2M B3GALT4 B3GNT5 B4GALT7 B4GAT1 BABAM1 BACC1 BACE2 BAK1 BARX2 BATF3 BBS2 BBS5 BCAR3 BCAS2 BCCIP BCKDHB BCKDK BCL10 BCL2L13 BCL2L2 BECN1 BET1 BET1L BEX3 BFAR BHLHE40 BID BIK BIRC5 BLCAP BLNK BLOC1S2 BLOC1S4 BMAL1 BNIP1 BNIP2 BNIP3 BOD1 BOLA1 BOLA2-SMG1P6 BOLA3 BORA BORCS6 BRCC3 BRD3OS BRI3 BRIX1 BRK1 BROX BSCL2 BSDC1 BTBD10 BTBD3 BTF3 BTG1 BTG2 BTG3 BZW1 C11orf24 C11orf58 C15orf61 C17orf58 C18orf21 C19orf53 C1D C1QBP C1orf174 C1orf21 C1orf210 C1orf52 C1orf53 C3orf38 C5orf15 C5orf22 C5orf24 C6orf62 C8orf76 CA2 CABLES2 CALHM2 CALM2 CALM3 CALU CAMLG CAMTA1 CANT1 CAP1 CAPN2 CAPZA2 CARD19 CASP9 CASTOR1 CAT CAV1 CBFB CBX1 CBX3 CBX4 CCDC107 CCDC28A CCDC43 CCDC47 CCDC50 CCDC71 CCDC85C CCDC92 CCN1 CCN2 CCNB1IP1 CCNB2 CCNC CCNDBP1 CCNG1 CCNH CCNI CCNL1 CCNQ CCNYL1 CCZ1 CCZ1B CD164 CD24 CD2AP CD46 CD47 CD55 CD58 CD81 CD83 CD9 CD99 CDC14B CDC23 CDC26 CDC42SE1 CDC42SE2 CDC50B CDCA3 CDCA5 CDCA7 CDCA8 CDIN1 CDK1 CDK2 CDK2AP1 CDK2AP2 CDK4 CDK8 CDKN1B CDKN2A CDKN3 CEBPB CEBPD CEBPG CENPA CENPH CENPN CENPS CENPS-CORT CENPU CEP20 CERK CERS2 CETN2 CFAP20 CFAP298 CFAP36 CFAP68 CFAP97 CFDP1 CFL2 CGGBP1 CHCHD1 CHCHD3 CHCHD4 CHFR CHMP1B CHMP2B CHMP4B CHMP4C CHORDC1 CHTF8 CIAO2A CIAO2B CIAPIN1 CIB1 CITED2 CKS1B CKS2 CLDN4 CLDND1 CLINT1 CLNS1A CLP1 CLPTM1L CMAS CMC1 CMC2 CMC4 CMPK1 CMTM7 CMTM8 CNBP CNIH1 CNN3 CNOT7 COA1 COA3 COA4 COA6 COMMD5 COMMD6 COMMD7 COMT COP1 COPB1 COPRS COPS2 COPS4 COPS7A COPS8 COQ10B COQ2 COTL1 COX11 COX20 COX7A2L COX8A CPOX CPSF4 CPTP CRCP CREG1 CRLF3 CRTAP CRTC2 CRTC3 CRY1 CRYZ CSAG3 CSNK2A3 CSNK2B CSTF1 CSTPP1 CTBP1 CTBP2 CTDNEP1 CTF1 CTNNAL1 CTNNB1 CTNNBIP1 CTNND2 CTSC CTSV CUTC CWF19L1 CXCL16 CXXC5 CYB561 CYB5A CYBRD1 CYCS CYP1B1 CYP51A1 CYRIB CYSTM1 CZIB DAP DAZAP2 DBF4 DBI DCAF12 DCAF6 DCTD DCTN2 DCTN6 DCTPP1 DCUN1D5 DDHD2 DDIT4 DDR1 DDX23 DDX47 DEAF1 DECR2 DEDD DEDD2 DEGS1 DEMA1 DENND2D DENR DERA DERL2 DERPC DESI2 DGAT1 DGCR6L DHCR7 DHRS12 DHRS7 DHX15 DIMT1 DIPK1B DIPK2A DKK1 DLAT DLL3 DNAAF2 DNAAF3 DNAAF5 DNAJA3 DNAJC11 DNAJC19 DNAL4 DNASE1L1 DOLPP1 DPAGT1 DPH2 DPH5 DPM1 DPM2 DPY30 DR1 DSCC1 DSE DSTN DTD1 DTD2 DTYMK DUSP11 DUSP12 DUSP14 DUSP7 DUT DVL2 DYNLL1 DYNLRB1 DYNLT1 DYNLT2B DYNLT3 E2F4 E2F6 EAPP EBAG9 EBPL EDEM2 EEF1A1 EEF1E1 EFEMP1 EFNA1 EGLN1 EGLN2 EGLN3 EHD4 EID2 EIF1B EIF2A EIF2B1 EIF3C EIF3CL EIF3H EIF3L EIF4A2 EIF4G2 ELF1 ELF4 ELK3 ELOVL1 EMC10 EMC2 EMC4 EMC7 EMC8 EMD EMP1 ENDOV ENOPH1 ENOSF1 EOLA2 EPB41L4B EPN2 ERG28 ERGIC1 ERLEC1 ERLIN1 ERRFI1 ETF1 ETFA ETFRF1 ETHE1 ETNK1 EVA1A EVA1B EXOSC3 F2RL1 F3 F8A1 F8A3 FABP5 FADD FADS2 FAIM FAM107B FAM110A FAM110C FAM131A FAM174A FAM174C FAM216A FAM220A FAM32A FAM3C FAM43A FAM86B1 FAM89A FAM91A1 FANCE FANCG FBXL14 FBXL3 FBXL5 FBXO25 FBXO27 FBXO34 FBXO5 FBXO9 FBXW11 FBXW5 FDX1 FECH FEZ2 FGFR1OP2 FHL1 FHL2 FIBP FIS1 FJX1 FKBP1A FLCN FLYWCH2 FOXE1 FOXF2 FOXG1 FUBP3 FUCA1 FUCA2 FUNDC1 FXR1 FXYD3 FYTTD1 FZD1 FZD6 GABARAP GABARAPL2 GABPB1 GADD45A GAL GALNT1 GALNT11 GALNT3 GALNT7 GAS2L1 GAS6 GATD3 GCLC GCSH GEMIN5 GEMIN7 GET1 GGCT GGCX GGH GHITM GID8 GINM1 GINS1 GINS3 GJA1 GJB2 GJB3 GJB5 GJD3 GLB1 GLMP GLO1 GLRX2 GLRX3 GLRX5 GLS GMFB GNA12 GNA15 GNAS GNG10 GNG5 GNPNAT1 GOLGA5 GOLGA7 GOLM2 GOLPH3 GOLT1B GORASP1 GORASP2 GPAA1 GPAT3 GPBP1 GPN1 GPN3 GPR137B GPR27 GPRC5C GPSM2 GPX1 GPX2 GRINA GRK5 GRTP1 GSK3A GSR GTF2A2 GTF2F2 GTF2H1 GTF2H4 GTF2IRD2B GTF3C6 GTPBP2 GTPBP8 GYG1 H1-0 H2AC25 H2AC6 H2AX H2AZ1 H2AZ2 H2BC12 H2BC21 H3-3A H3-3B H3C10 HAUS1 HDDC2 HDDC3 HDHD2 HEBP1 HENMT1 HERPUD1 HERPUD2 HEXB HHEX HIBADH HIGD1A HIGD2A HIRA HMGA1 HMGCR HMGN1 HMGN2 HMGN3 HMGN4 HNRNPA0 HNRNPA1 HNRNPAB HNRNPF HNRNPH1 HNRNPR HOXC10 HOXC13 HPCAL1 HPRT1 HS6ST1 HS6ST2 HSD11B1L HSD11B2 HSD17B11 HSD17B12 HSPA14 HTATIP2 HTATSF1 HYAL1 HYAL2 HYAL3 IARS2 ICAM3 ICE2 ID2 ID4 IDI1 IER3IP1 IER5 IFNGR1 IFNGR2 IFRD2 IFT20 IFT52 IFT57 IGFBP3 IGFBP4 IGFLR1 IL15RA IL18 IL1RAP IL1RN IMPACT ING2 INPP1 INSIG1 INTS10 INTS13 INTS14 INTS8 IPPK IQCJ-SCHIP1 IQCK IRAK1 IRF2BP2 ISCA1 ISCA2 ISCU ISG20 ISOC1 ISOC2 ISY1-RAB43 ITFG1 ITGB1BP1 ITGB3BP ITGB5 ITM2B ITM2C ITPRID2 JAGN1 JDP2 JKAMP JOSD1 JTB JUN KANSL2 KAZN KCNK1 KCTD13 KCTD5 KCTD9 KDELR1 KDF1 KDM1B KEAP1 KHDC1 KIAA1191 KIF13A KIF23 KIF9 KIFBP KIFC2 KLF10 KLF3 KLF4 KLHDC2 KLHDC3 KLK5 KLK6 KNSTRN KPNA3 KRCC1 KREMEN1 KRT10 KRT23 KRT80 KTI12 KXD1 LACTB2 LAMP2 LAMTOR1 LAMTOR5 LAP3 LAPTM4A LAPTM4B LARGE2 LARP6 LCMT1 LDAF1 LDLR LDOC1 LEPROTL1 LETMD1 LFNG LGALSL LHFPL6 LIMA1 LLGL1 LMAN1 LMBR1 LMNB1 LOC102723728 LOC112694756 LPCAT3 LPCAT4 LRATD2 LRIF1 LRP10 LRP11 LRR1 LRRC75A LRRFIP2 LSM1 LSM10 LSM12 LSM2 LSM4 LSM5 LSM6 LTAP1 LTBR LTV1 LUC7L2 LY6E LY6G5B LYN LYPD6B LYPLA1 LYSMD2 M6PR MACIR MAD2L1BP MAEA MAGEA3 MAGEA4 MAGEA6 MAGEB2 MAIP1 MAL2 MALL MAML1 MANBAL MANEAL MAP1LC3B MAP2K1 MAP2K2 MAP2K3 MAP2K4 MAP3K7 MAP4K5 MAP7 MAPK12 MAPK1IP1L MAPKAP1 MAPKAPK5 MAPRE1 MARCHF2 MARCHF5 MARCKS MARCKSL1 MARS2 MARVELD1 MAT2A MAT2B MAX MBD2 MBIP MBOAT7 MCL1 MCMBP MCRIP1 MCUR1 MDFI ME1 MEAF6 MECP2 MED10 MED24 MED30 MED4 MED9 MEMO1 MEST MET METAP1 METTL22 METTL9 MEX3C MEX3D MFAP1 MFF MFSD1 MFSD6 MGAT2 MGAT4B MGST1 MICOS10 MID1IP1 MIF4GD MIIP MIMS1 MIS12 MKKS MLF2 MLST8 MLX MMAB MMADHC MMGT1 MMP24OS MMP28 MNAT1 MOB1A MOB3C MOB4 MON1A MORF4L1 MORF4L2 MOSPD3 MPC1 MPC2 MPDU1 MPHOSPH6 MPLKIP MPPE1 MPZL2 MRFAP1 MRFAP1L1 MRGBP MRPL10 MRPL11 MRPL13 MRPL19 MRPL20 MRPL3 MRPL32 MRPL34 MRPL36 MRPL37 MRPL43 MRPL45 MRPL49 MRPL50 MRPL58 MRPS12 MRPS14 MRPS2 MRPS30 MRPS35 MRPS6 MRRF MRS2 MS4A4E MSANTD3 MSL1 MSL3 MSMO1 MSRB1 MSX2 MTARC1 MTCH1 MTFMT MTFR1 MTFR2 MTHFD2 MTLN MTMR12 MTRR MTX2 MUS81 MXI1 MYC MYCBP MYDGF MZT2A NAA20 NAA50 NAB1 NADK NAE1 NAMPT NBDY NBN NCBP2 NCBP2AS2 NCK2 NDEL1 NDFIP1 NDFIP2 NDUFA10 NDUFAF8 NDUFB5 NDUFC1 NECAB3 NECAP1 NEK7 NENF NETO2 NFE2L2 NFIL3 NFKBIA NHERF1 NHSL3 NINJ1 NIPA2 NIPSNAP2 NIPSNAP3A NKIRAS1 NKIRAS2 NMB NME2 NMI NOAZFP NOB1 NOL11 NOP10 NOTCH2NLB NPC2 NPFFR2 NPM3 NPTN NR2F6 NRARP NRAS NRBF2 NREP NRG1 NRM NRTN NSA2 NSMCE2 NT5C2 NT5C3A NT5C3B NT5DC1 NTAN1 NTAQ1 NTF4 NUDT15 NUDT18 NUDT19 NUDT4 NUMBL NUP153 NUP160 NUP54 NUP58 NUS1 NUSAP1 NXT1 OAF OAZ1 OAZ2 ODC1 OLA1 OPN3 ORAI1 ORAI3 ORC6 ORMDL1 OSBPL9 OSGEP OSR2 OST4 OSTC OSTF1 P3H4 PACC1 PACRGL PAFAH1B2 PAGR1 PAIP1 PAIP2 PANK2 PAPOLA PAPSS1 PARD6A PARN PARS2 PBK PBX2 PCBD1 PCBP1 PCBP2 PCID2 PCNA PCNP PDCD10 PDCD2 PDCD5 PDCD6 PDE6D PDE8A PDGFA PDGFC PDHX PDIA6 PDK2 PDLIM1 PDLIM2 PDS5A PEDS1 PERP PEX10 PEX11B PEX2 PEX39 PFKFB3 PFN2 PGAM1 PGAM5 PGAP2 PGM1 PGRMC1 PGRMC2 PHAF1 PHB2 PHF1 PHF5A PHKG2 PHLDA1 PHPT1 PIAS3 PIGF PIGH PIGP PIGS PIGT PIGW PIGY PIGZ PIK3CB PIM1 PIM2 PIP4P1 PIP5K1A PJA1 PKIB PKIG PKP2 PLAC8 PLAGL2 PLAT PLAU PLAUR PLD6 PLEKHA1 PLEKHF2 PLEKHM2 PLK2 PLLP PLP2 PLPBP PLPP1 PLPP2 PLPP5 PLPPR2 PLSCR1 PLSCR3 PMM1 PMVK PNMA1 PNRC1 PNRC2 POLE3 POLE4 POLR1D POLR1H POLR2C POLR2J2 POLR2J3 POLR2K POLR3E POMGNT1 POMT1 PON2 PPA1 PPARG PPCS PPDPF PPIC PPID PPIL1 PPIL3 PPM1B PPP1CA PPP1CB PPP1CC PPP1R14C PPP1R15B PPP1R18 PPP2CB PPP2R5A PPP2R5C PPP2R5D PPP3CB PPP3R1 PPP4C PPP4R1 PPP4R3B PPP6C PPT1 PPTC7 PPWD1 PRADC1 PRCP PRDM4 PRDX3 PREB PRELID3A PRELID3B PRIM1 PRKAG2 PRKCH PRKRA PRMT6 PRNP PRPF18 PRPS2 PRPSAP2 PRR13 PRR15L PRR3 PRRG2 PRRT1 PRSS16 PRSS23 PRTFDC1 PSCA PSG5 PSMD10 PSMD5 PSMD9 PSMG1 PSMG3 PSMG4 PSPH PSRC1 PTDSS1 PTGES PTGES3 PTHLH PTK2 PTMA PTP4A1 PTPN1 PTPN12 PTPN2 PTRHD1 PTS PUS3 PYCR3 PYM1 PYURF QPCTL QSOX2 R3HDM1 RAB11B RAB12 RAB1A RAB22A RAB34 RAB38 RAB40B RAB4A RAB5A RAB5C RAB5IF RAB9A RABEP1 RABEPK RABGGTB RACGAP1 RAD17 RAD21 RAD23A RAD23B RAD51 RALB RAMAC RANBP1 RANBP9 RAP1A RAP1B RAP2B RASA1 RASSF3 RBBP4 RBBP9 RBCK1 RBL2 RBM17 RBM18 RBM23 RBM3 RBM38 RCCD1 RCE1 RCN2 RDH14 REEP3 REPIN1 RETREG2 REXO2 RFC3 RFK RGCC RGS10 RGS19 RGS20 RHEB RHNO1 RHOA RHOB RHOC RHOF RHOG RHOT1 RIDA RIN2 RIOK3 RIOX1 RIPK2 RITA1 RMC1 RMI2 RMND5A RNASEH2B RNF11 RNF13 RNF130 RNF139 RNF141 RNF167 RNF19B RNF2 RNF220 RNF34 RNF4 RNF44 RNF6 RNF7 RNPEP RNPS1 ROGDI RPAIN RPE RPIA RPL17-C18orf32 RPL22L1 RPL26L1 RPL30 RPL39 RPL39L RPL41 RPS12 RPS20 RPUSD4 RRAGA RRAGC RRAS2 RRP36 RSL24D1 RSRC2 RSU1 RTCA RTCB RTL8A RTL8C RTN3 RTN4R RTN4RL2 RUSC1 RWDD4 RXRB RXYLT1 S100A16 SAC3D1 SACK1D SAMD9 SAP130 SARAF SAT1 SBDS SCAMP3 SCARB1 SCD5 SCOC SCP2 SCPEP1 SCYL2 SDCBP SDCBP2 SDF4 SDHAF1 SDHAF2 SDHAF3 SDHAF4 SDHB SDHC SDHD SDR39U1 SDSL SEC11A SEC11C SEC14L1 SEC23A SELENOF SELENOM SELENOP SELENOS SELENOT SELENOW SEM1 SENP3 SENP6 SEPHS2 SEPTIN10 SEPTIN7 SEPTIN9 SERBP1 SERF1A SERINC1 SERINC2 SERP1 SERPINE2 SF3B5 SFT2D1 SGCE SGK1 SH3BGRL3 SH3YL1 SHC1 SHISA5 SHLD2 SIAH1 SIAH2 SIKE1 SKIC8 SKP1 SKP2 SLAIN2 SLBP SLC10A3 SLC15A4 SLC18B1 SLC1A6 SLC25A14 SLC25A17 SLC25A22 SLC25A24 SLC25A26 SLC25A3 SLC25A32 SLC25A33 SLC25A36 SLC25A38 SLC25A39 SLC25A43 SLC25A44 SLC27A4 SLC29A1 SLC29A3 SLC2A1 SLC30A1 SLC30A3 SLC30A5 SLC35A2 SLC35B1 SLC35B2 SLC35C1 SLC35D2 SLC37A1 SLC37A4 SLC38A2 SLC39A1 SLC39A14 SLC39A6 SLC44A3 SLC49A4 SLC5A6 SLC61A1 SLC71A1 SLC71A2 SLC9A3 SLC9D1 SMAGP SMARCD2 SMDT1 SMIM11 SMIM12 SMIM15 SMIM19 SMIM20 SMIM29 SMIM3 SMIM30 SMIM5 SMIM7 SMNDC1 SMO SMPD1 SMS SMUG1 SMYD2 SNAI2 SNAP23 SNAPIN SNN SNRNP25 SNRNP27 SNX14 SNX15 SNX3 SNX4 SNX7 SOX7 SP2 SP3 SPAG16 SPATA2 SPATS2L SPCS1 SPCS3 SPG21 SPHK2 SPIDR SPIN1 SPINT1 SPINT2 SPIRE2 SPP1 SPPL3 SPRED2 SPRING1 SPRR3 SPRY2 SPSB2 SPTLC1 SPTSSA SRD5A3 SRI SRP9 SRRD SRSF10 SRSF7 SRSF9 SS18L2 SSH2 SSU72 ST13 ST3GAL4 ST3GAL5 ST6GALNAC2 ST6GALNAC4 STARD3NL STAU1 STK17A STK26 STK40 STMN1 STMP1 STOML2 STRAP STRBP STUB1 STX7 SUB1 SUCLG2 SUMF2 SUMO1 SUMO2 SUMO3 SURF4 SVBP SWI5 SYBU SYNGR2 SYPL1 SYS1 SYT17 SZRD1 TAB2 TACC2 TACSTD2 TAF11 TAF12 TAF13 TAF1D TAF2 TAF4 TAF5L TAF7 TAF9 TAF9B TANK TAP1 TARBP2 TAX1BP3 TBC1D14 TBCA TBCCD1 TBP TBPL1 TCEA1 TCEA2 TCEAL1 TCEAL8 TCF19 TCF7L1 TCFL5 TCTN1 TCTN3 TDP2 TDRKH TEDC2 TEPSIN TERF1 TERF2IP TESMIN TEX261 TEX264 TFAP4 TFB2M TFDP1 TFG TFPI2 TFRC TGFA TGFBR2 TGIF1 THAP11 THAP12 THEM4 THOC7 THUMPD2 TIAL1 TIMCC TIMM10B TIMM17A TIMM21 TIMM22 TIMM8A TIMM9 TIMMDC1 TIMP3 TINAGL1 TIPRL TLNRD1 TM2D1 TM2D2 TM2D3 TM4SF1 TM9SF2 TM9SF3 TMBIM1 TMED10 TMED2 TMED3 TMED4 TMED7 TMEM106C TMEM109 TMEM115 TMEM123 TMEM126B TMEM129 TMEM134 TMEM141 TMEM14A TMEM14B TMEM14C TMEM158 TMEM165 TMEM167A TMEM18 TMEM191B TMEM203 TMEM209 TMEM216 TMEM219 TMEM221 TMEM223 TMEM230 TMEM243 TMEM248 TMEM250 TMEM254 TMEM258 TMEM35B TMEM38B TMEM42 TMEM43 TMEM50A TMEM52 TMEM54 TMEM59 TMEM60 TMEM64 TMEM68 TMEM69 TMEM70 TMEM79 TMEM97 TMEM9B TMUB2 TMX1 TMX2 TNFAIP1 TNFRSF10D TNFRSF12A TNFRSF1A TNFRSF21 TNFSF18 TOB1 TOM1L1 TOMM20 TOMM22 TOMM34 TOMM5 TOR1A TOR1AIP1 TOR3A TP53I13 TPBG TPD52 TPD52L1 TPGS2 TPM1 TPRA1 TPRG1L TPST2 TPT1 TRA2A TRAM1 TRAPPC3 TRIAP1 TRIB1 TRIM35 TRIM4 TRIM62 TRIM7 TRIM8 TRIP13 TRIT1 TRMT61B TSC22D1 TSEN15 TSG101 TSKU TSN TSPAN13 TSPAN15 TSPAN31 TSPAN6 TSPYL1 TTC1 TTC32 TTC39A TTC8 TTC9 TUBG2 TUSC1 TUSC2 TUSC3 TVP23B TVP23C-CDRT4 TWF1 TWIST2 TWSG1 TXNDC9 TXNL1 TXNL4A TYMS TYW3 UAP1 UBA2 UBA3 UBAC1 UBAP1 UBE2B UBE2D1 UBE2D2 UBE2D3 UBE2E1 UBE2E2 UBE2E3 UBE2F UBE2G1 UBE2I UBE2J1 UBE2K UBE2L6 UBE2N UBE2Q1 UBE2Q2 UBE2S UBE2T UBE2V1 UBE2V2 UBE3C UBL4A UBLCP1 UBP1 UBQLN2 UBTD1 UBTD2 UBXN2A UBXN2B UCHL5 UCKL1 UFM1 UFSP2 UGCG UGP2 UGT1A6 UHRF1 UNC119 UNC50 UPK3B UPK3BL2 UQCC4 UQCR11 UQCRHL URI1 USB1 USF1 USO1 USP10 USP21 USP25 USP6NL UXS1 VAMP7 VAPA VBP1 VDAC1 VEGFA VGLL4 VKORC1 VMA21 VMA22 VMP1 VOPP1 VPS36 VPS37A VPS54 VSIR VTA1 VTI1B WASF1 WASHC5 WBP11 WDR20 WDR26 WDR45B WDR83OS WEE1 WNT7A WRAP73 WSB2 WTAP WWP1 XBP1 XPO1 XPO6 XRN2 XTBD1 XXYLT1 YAE1 YBX1 YBX3 YEATS4 YES1 YIPF3 YIPF4 YPEL3 YPEL5 YRDC YWHAH YWHAQ ZC3H8 ZC3HAV1L ZCCHC10 ZCCHC3 ZCCHC9 ZDHHC1 ZDHHC13 ZDHHC16 ZDHHC18 ZDHHC20 ZDHHC24 ZDHHC3 ZDHHC4 ZDHHC6 ZDHHC8 ZFAND1 ZFAND2A ZFAND3 ZFAND5 ZFAND6 ZFP64 ZFR ZFYVE21 ZMPSTE24 ZNF146 ZNF274 ZNF362 ZNF367 ZNF410 ZNF511 ZNF581 ZNF584 ZNF639 ZNF644 ZNF655 ZNF664 ZNF706 ZNF74 ZNG1A ZNG1E ZNHIT3 ZNRF1 ZP3 ZSWIM4 ZWINT
Column: 41467_2022_29125_MOESM3_ESM.xlsx-Supplementary_Fig_7-Unnamed_10

Genes (207): ABHD17A ABHD8 ACOT7 ADCK2 ADPRHL1 AHCY ALDOA ALKBH7 ALOX15 AQP3 ASCL2 ATP6V0D1 ATXN7L3 B4GALT3 BBLN BCAR1 BCAS4 BCL2L1 BCL3 BCL9L BOK BORCS8 BRMS1 BTBD6 C19orf25 C1orf122 C8orf82 CACFD1 CAMKK1 CARM1 CCND3 CD320 CDC34 CDC42EP1 CDKN1A CEBPA CERS4 CITED4 CLDN3 CLMB CLPP COQ4 CRB3 CRIP2 CRLF1 CSNK1G2 CTAG2 CTXN1 CUEDC1 CYB561A3 DEF8 DEXI DLGAP5 DNAJC4 DPH1 DUSP2 DVL1 EDN2 EEIG1 EIF4EBP1 ELK1 EPHB4 ERF ESRRA ETNK2 FGFR3 FRMD8 FURIN FZR1 GNB2 GPSM1 GPX4 GSTT1 GTPBP3 HACL2 HDAC7 HDHD3 HSF1 ID3 IGFBP7 IPO4 IRF2BPL JUNB JUND KATNB1 KCNG1 KLHL21 LRCH4 LRFN3 LRFN4 LRRC41 LRRC61 LYPD3 MAF1 MAFK MAPRE3 MBD6 MED16 METRNL MFGE8 MIEF2 MIF MPG MPST MRPL4 MTFP1 MYEOV MYPOP NELFA NELFB NLE1 NPRL3 NUBP2 NXPH4 PAQR4 PCSK1N PEDS1-UBE2V1 PGLS PHC2 PHLDA2 PITPNM1 PKD1 POLD2 POLD4 POLG POMGNT2 POMZP3 PPP1R37 PRR7 PSKH1 PWWP2B PXDC1 PYCR1 R3HDM4 RAB20 RAB35 RAB40C RAC3 RELL2 RFNG RHBDF1 RHOD RNF126 RNF166 RPP25 RPS6KA4 RPS6KB2 SCEL SEMA4B SEMA4C SH2B2 SH3GL1 SHISA4 SIRT2 SLC25A10 SLC25A6 SLC2A4RG SLC33A2 SLC39A13 SMARCD3 SMIM1 SNAPC2 SNTA1 SOCS1 SORBS3 SOX15 SPSB3 SSBP4 SSNA1 SYNGR1 SYVN1 TBX1 TEN1 TICAM1 TIGD5 TMEM150A TMEM222 TMEM45B TMEM61 TMUB1 TOR4A TPRN TRABD TRAF4 TRIB3 TRNP1 TSEN34 TSLIG3C TSPO UBALD2 UCK1 ULK1 URM1 VEGFB VPS37C VPS51 WHR1 WNT3A WNT9A WTIP ZBTB22 ZBTB45 ZFP36 ZNF524 ZNF580 ZNF707 ZYX
Column: 41467_2022_29125_MOESM3_ESM.xlsx-Supplementary_Fig_7-Unnamed_11

Paper: PMC8933395
